Source: Rummagene, which extracts columns of genes from supplementary tables. Genes are given as human symbols even where the study used another organism, and not in the table's order.

Genes (7): DHX16, DHX30, DHX9, HMGA1, PABPC1, SETX, SUGP1
Column: 41419_2021_3906_MOESM1_ESM.docx-1-Gene
Caption: Intersection analysis of HADIDO3 ChIP-seq peaks (GEO: GSE85029) with RNA pol II peaks (GEO: GSE3**4**)  Supplemental Information

Paper: PMC8217545
